Paper: PMC11494937
Source: Rummagene, which extracts columns of genes from supplementary tables. Genes are given as human symbols even where the study used another organism, and not in the table's order.

Column: msystems.00483-24-s0003.xls-Table_S7-Unnamed_2
Genes (241): A2ML1, AAMDC, ABHD17C, ACLY, ACP3, AIFM2, ALDH1A3, ALDOC, ALOX12, ANAPC11, ANAPC15, ANAPC16, ARHGAP27, ATP6V0A1, B4GALNT3, BAIAP2L1, BANF1, BICD2, BMP1, BRI3, BTBD1, C1R, CARD14, CCDC120, CCDC167, CCDC85C, CD14, CD2BP2, CDA, CDC50B, CDK4, CEMIP, CEP72, CERS1, CGN, CGNL1, CHCHD1, CHFR, CHKA, CHST4, CLEC16A, CLIC3, CLTA, CMIP, CNST, COQ2, CPM, CRYBG1, CSAD, CTNNA1, DAPK3, DMAC1, DNM2, DSC2, DUOX2, DUSP16, DYNLT1, EDF1, ENDOD1, EPHA1, EPHB3, EPN3, EPS15L1, EPS8L1, ERBB3, EVA1B, FAAP20, FAM241B, FAM43A, FBXL15, FCHSD1, FDX1, FHIP1A, GADD45B, GATC, GCNT3, GNA15, GOLGA2, GOLM1, GPX4, GRHL1, GRHL3, GRIN1, HIP1R, HK1, HR, HSBP1L1, HSPA5, HSPH1, HYOU1, IKBKE, IL22RA1, INSIG1, IST1, ITPA, KCMF1, KCNC4, KCTD11, KIF13B, KLF4, KREMEN1, KRT23, LAGE3, LGALSL, LLGL2, LMO7, LMTK2, LPIN3, LRRC8E, LSM5, LYRM4, MAP3K5, MAP3K8, MAPK8, MARK4, MATK, MFAP3L, MFSD6, MINK1, MON1B, MPV17, MROH1, MRPL20, MRPS23, MTMR4, MXD1, MYD88, MYH14, MYO1B, MYO1D, MYO1E, MYO5B, N4BP1, NDUFA12, NDUFS3, NDUFS6, NECTIN4, NFKBIZ, NKPD1, NOL12, NT5C2, NTAN1, NUP37, OVCA2, PAK6, PCDH1, PDCD6IP, PERM1, PFDN6, PGLYRP4, PIM1, PISD, PLA2G4E, PLA2G4F, PLEKHA6, PLEKHN1, PLPBP, PLXNA2, POLR2H, POLR2I, POU2F3, PPFIBP2, PPL, PPP1R15A, PPP1R35, PRDM1, PROSER2, PSMD6, PTK6, PTPMT1, PTPN3, RAB11B, RAB11FIP1, RAB5A, RABEPK, RALGAPA2, RANBP10, RBM47, RDH11, RDH12, REPS1, RNASEL, RPA3, RTF2, SASH1, SBNO2, SCNN1A, SEC11A, SEC14L1, SERF2, SGF29, SGSM3, SH2D4A, SH3BP1, SIVA1, SLC25A25, SLC25A26, SLC25A28, SLC2A4RG, SLC9A3, SMIM26, SNRPD3, SNU13, SOWAHC, SPECC1L, SPTBN2, SPTLC2, STK24, STK32C, STK4, STRIP1, STYK1, SUMO2, SUMO3, SYTL2, SYVN1, TEX2, TIPARP, TJP2, TMEM101, TMEM184A, TMEM203, TMPRSS11D, TNFAIP3, TP53INP2, TRAPPC3, TRIAP1, TRIM25, TRIR, TTC9, UBXN2A, USP5, USP54, USP6NL, VASN, VDAC3, VSIG10L, WNK4, WWC1, ZNF750, ZNF771

Column: msystems.00483-24-s0003.xls-Table_S8-Unnamed_2
Genes (1560): ABCB10, ABCC10, ABHD17A, ABHD2, ABLIM1, ACAA1, ACAP2, ACBD5, ACER2, ACIN1, ACKR1, ACMSD, ACO2, ACOX3, ACP2, ACP3, ACSM3, ACSS2, ACTB, ACTG1, ACTL6A, ACVR2A, ADAM10, ADAM9, ADAP2, ADD3, ADGRA3, ADGRE5, ADGRG1, ADGRL4, ADI1, ADNP, AFDN, AFF1, AFF4, AFTPH, AGA, AGAP1, AGPAT1, AGPS, AHCTF1, AHCYL1, AHR, AKAP11, AKAP5, AKAP8, AKAP8L, AKAP9, ALAD, ALAS1, ALDH4A1, ALDH5A1, ALG1, ALG6, ALKBH7, ALS2CL, AMFR, ANAPC16, ANAPC5, ANGEL2, ANKFY1, ANKLE2, ANKRD13A, ANKRD52, ANKS6, ANKZF1, ANO8, AP3D1, AP3M1, AP4M1, APBB2, APBB3, APMAP, APPL1, ARAP1, ARAP2, ARFGEF1, ARFGEF2, ARFGEF3, ARFIP2, ARGLU1, ARHGAP12, ARHGAP32, ARHGEF1, ARHGEF28, ARHGEF37, ARID1A, ARID1B, ARID4B, ARID5B, ARL1, ARL5A, ARMC7, ARMC8, ARMCX3, ARNT, ARPC5L, ARRDC4, ASB18, ASH1L, ASL, ASXL1, ASXL2, ATAT1, ATF1, ATF2, ATF6B, ATF7IP, ATG13, ATG14, ATL3, ATOH1, ATP11A, ATP13A1, ATP13A3, ATP2B1, ATP2C1, ATP5F1A, ATP5F1C, ATP5MG, ATP5PB, ATP5PO, ATP6V0A1, ATP6V0D1, ATP6V0E1, ATP6V1H, ATP8B1, ATP8B2, ATP9A, ATXN2, ATXN2L, ATXN3, ATXN7, AUTS2, B3GALNT2, B3GNT7, B4GALT6, BAG6, BAP1, BAZ1B, BAZ2A, BBS1, BBX, BCL2L13, BCL7B, BCL9, BCLAF1, BCOR, BEND7, BICRA, BIRC2, BIRC6, BIVM, BMF, BMPR1A, BNIP1, BNIP2, BORA, BPTF, BRAP, BRCC3, BRD1, BRD10, BRD2, BRD8, BRI3, BRPF3, BTAF1, BTBD9, BTG2, C1GALT1, C2CD5, CALML4, CAMSAP2, CAMTA2, CAPN7, CASD1, CASP2, CASP6, CATSPERQ, CBFA2T2, CBX1, CC2D1B, CCAR2, CCDC125, CCDC134, CCDC138, CCDC97, CCNK, CCNL1, CCNT2, CCPG1, CCZ1, CD101, CD14, CD24, CD2AP, CD300LG, CD47, CD7, CDC14B, CDC42BPB, CDC50A, CDK12, CDK19, CDK2AP2, CDKN2D, CDX2, CEBPA, CEBPZ, CEP120, CEP20, CEP295, CEP41, CEP57, CEP68, CEP95, CERT1, CFLAR, CFTR, CGGBP1, CHCHD2, CHD1, CHD2, CHD4, CHD8, CHD9, CHERP, CIAO1, CIC, CILK1, CKB, CKS1B, CLASRP, CLCN7, CLDN2, CLK1, CLK2, CLK4, CLMN, CLN3, CLP1, CLSTN1, CLTC, CMAS, CMC1, CMIP, CNOT1, CNOT12, CNOT2, CNOT3, CNTRL, COG1, COG5, COG6, COG7, COMMD6, COPS7B, COQ7, COQ8A, COQ9, CPAMD8, CPD, CPNE1, CPSF1, CPSF6, CPSF7, CRACDL, CRACR2B, CRAMP1, CREB3L1, CREB3L4, CREBBP, CREBZF, CRIM1, CRISP2, CRLF3, CRNKL1, CRTC3, CRYZL1, CS, CST3, CSTF3, CTCF, CTDSPL2, CTNNB1, CTR9, CTSD, CTU2, CUL4A, CUL4B, CWC25, CXXC1, CXXC4, DAAM1, DAB2, DARS1, DAXX, DCAF16, DCAF4, DCTD, DCTN3, DCTN4, DDA1, DDB2, DDR1, DDX18, DDX19A, DDX21, DDX23, DDX3X, DDX52, DEK, DENND10, DENND4A, DENND4B, DENND4C, DENND6A, DGCR8, DGKQ, DHFR, DHX15, DHX16, DHX30, DHX37, DHX40, DHX9, DIDO1, DIP2A, DIP2B, DIS3L2, DLG1, DLG5, DMTF1, DNAAF5, DNAJA4, DNAJB14, DNAJB6, DNAJC13, DNAJC3, DNTTIP2, DOCK10, DOLPP1, DOT1L, DPP4, DPP8, DPY19L3, DPY19L4, DRAM2, DROSHA, DUXB, DVL1, DVL3, DYNC1H1, DYNC1LI2, DYNLL1, EAPP, ECE1, EDC4, EFCAB14, EFR3A, EGFR, EHD1, EHMT1, EHMT2, EIF1, EIF1B, EIF2AK4, EIF3A, EIF4G1, ELAC1, ELAPOR1, ELAVL1, ELF1, ELF2, ELK3, ELK4, ELOA, ELOF1, EMC3, EMC6, EMC8, EME1, EML4, ENTPD4, EP300, EP400, EPAS1, EPC1, EPC2, EPM2AIP1, EPN1, EPS15, EPS8L1, ERAP1, ERCC4, ERGIC2, ERLIN1, ERLIN2, ERN2, ESCO1, ESRRA, ETAA1, ETHE1, ETNK1, ETS1, ETV4, ETV6, EWSR1, EXOC1, EXOC3, EXOG, EXOSC2, EXOSC9, F2R, FAABTP, FAF1, FAM120B, FAM13B, FAM149B1, FAM168B, FAM193B, FAM204A, FAM76B, FAM8A1, FAM91A1, FANCG, FARP1, FAS, FASN, FASTKD1, FBF1, FBRS, FBRSL1, FBXL3, FBXL5, FBXO7, FBXW11, FBXW12, FCHSD2, FDX1, FEM1B, FERMT1, FES, FGD4, FGD6, FGFR1OP2, FHIP2B, FHL1, FIP1L1, FLCN, FLVCR1, FMO5, FMR1, FNBP1L, FNBP4, FNDC3A, FNDC3B, FNIP1, FOXA1, FOXA2, FOXA3, FOXN2, FOXP1, FOXP4, FTSJ1, FUBP1, FUOM, FURIN, FUS, FUT8, FYCO1, FZD6, G6PC1, GABBR1, GABRE, GALM, GALNT12, GALNT3, GANAB, GANC, GAPVD1, GARRE1, GATA6, GATAD1, GATAD2B, GBE1, GBF1, GCC2, GCNA, GDPD1, GGA3, GHITM, GIGYF1, GIT2, GJA9, GK5, GLA, GLCE, GLE1, GLTPD2, GNAI1, GNAI2, GNAI3, GNE, GNL2, GNPTAB, GOLGA4, GOLGB1, GOLPH3, GON4L, GOPC, GOSR1, GOT1, GPAM, GPATCH2L, GPATCH8, GPN3, GPR107, GPT, GPX1, GRIN1, GRIPAP1, GTF2B, GTF2F2, GTF2H1, GTF2I, GTF3C1, GTF3C2, GTF3C3, GUF1, GYG2, H6PD, HAUS2, HAUS5, HCFC1, HECA, HECTD1, HECTD4, HEMK2, HERC1, HERC2, HERC3, HERC4, HERPUD2, HEXA, HHIP, HID1, HIGD2A, HINFP, HIPK1, HIPK3, HLTF, HMGCL, HNF1B, HNRNPA2B1, HNRNPA3, HNRNPH1, HNRNPH3, HNRNPM, HNRNPR, HNRNPU, HNRNPUL2, HOOK1, HOOK2, HOOK3, HOXA3, HOXA6, HOXA9, HP1BP3, HPCAL4, HPN, HPS3, HPS5, HPSE, HSPA4L, HTT, HUWE1, HYCC1, IARS1, ID1, IDH2, IFITM5, IFT20, IGDCC4, IGF1R, IGHMBP2, IKBKE, IL6ST, ING4, ING5, INO80C, INPP5K, INPPL1, INSR, INTS3, INTS7, INTS8, IREB2, IRF2, ITCH, ITFG2, ITGA4, ITGA6, ITGB2, ITSN2, IVNS1ABP, IWS1, JADE1, JADE2, JAK1, JAK2, JMJD1C, JPT1, JRKL, KANSL1, KANSL2, KAT6A, KAT7, KCTD3, KDM2B, KDM4A, KDM5A, KDM5C, KDM7A, KHDC4, KHK, KIAA0319L, KIAA0753, KIDINS220, KIF13A, KIF2A, KIF5B, KLHL17, KLHL2, KLHL24, KLHL9, KLK1, KMT2A, KMT2B, KMT2C, KMT2D, KMT5B, KMT5C, KRI1, KRIT1, LACC1, LAMA2, LAMP2, LANCL1, LARP1, LARS1, LATS1, LCAT, LCORL, LDHB, LDLRAD1, LFNG, LIN7C, LPCAT2, LPIN3, LRATD2, LRBA, LRCH1, LRCH3, LRIG3, LRR1, LRRC45, LRRC57, LRRC8D, LRRCC1, LRRFIP1, LSP1, LTBP1, LY75, MACC1, MACF1, MACO1, MADD, MAF, MALT1, MAN2A1, MAN2A2, MANEA, MAP3K1, MAP3K21, MAP3K4, MAP3K6, MAP3K7, MAPRE1, MARCKSL1, MARF1, MASP2, MAST3, MATR3, MAU2, MAVS, MBD1, MBD6, MBIP, MBTD1, MBTPS1, MBTPS2, MCM3AP, MCMBP, MCTP2, MDC1, ME2, MEA1, MECOM, MED1, MED12, MED13, MED28, MEGF8, METTL17, METTL3, MFN1, MFSD1, MGRN1, MGST1, MGST2, MIA, MIA2, MIB1, MIB2, MICU1, MICU2, MID1, MIER1, MLEC, MLLT10, MLLT6, MOB1A, MOB2, MOCS1, MORC2, MPC2, MPZL1, MRE11, MRM1, MROH1, MRPL21, MRPL24, MRPL3, MRPL33, MRPL36, MRPL43, MRPS12, MRPS24, MSANTD2, MSH2, MSI2, MSL1, MSL2, MTA2, MTCH2, MTCP1, MUS81, MYB, MYC, MYO18A, MYO1B, MYSM1, N4BP1, N4BP2, N4BP2L1, NAA16, NAA20, NAA25, NAA38, NAF1, NAPB, NAPEPLD, NARF, NBEAL2, NCBP3, NCKAP1, NCOA1, NCOA3, NCOA5, NCOA6, NCOR1, NCOR2, NCR3LG1, NDFIP1, NDUFA13, NDUFB6, NDUFS2, NDUFV2, NECTIN1, NECTIN3, NEDD1, NEIL2, NEK4, NEK6, NEK7, NEK8, NELFA, NELFCD, NEURL4, NFAT5, NFATC2IP, NFKB1, NFKB2, NFYB, NHLRC3, NICN1, NIF3L1, NIPAL2, NIPBL, NIPSNAP1, NKTR, NMRK1, NNAT, NOL11, NOP58, NOTCH1, NOTCH2, NOTCH3, NOXA1, NPC2, NPTN, NR1D2, NR2C2, NR5A2, NRBP2, NRDC, NRIP1, NSD1, NSD2, NSUN6, NT5E, NTAN1, NUBP2, NUDT12, NUDT15, NUDT17, NUDT22, NUDT6, NUDT9, NUMA1, NUP153, NUP155, NUP210, NUP214, NUP54, NUP88, OAZ1, OCIAD2, OCRL, ODF2, OGA, OGFOD1, OGT, ORAI2, ORMDL1, ORMDL3, OSBP, OTUD5, PAF1, PAFAH2, PAK2, PAM16, PAN3, PANK1, PANK3, PAPOLA, PARG, PARP11, PARP4, PARP6, PATZ1, PAXBP1, PAXIP1, PBRM1, PBX3, PCF11, PCMT1, PCMTD2, PCNP, PCNX4, PCSK6, PDCD4, PDE3B, PDE7A, PDGFRB, PDPR, PDS5A, PDZD8, PDZK1, PET117, PEX11G, PEX2, PGGHG, PGP, PHC3, PHF10, PHF11, PHF12, PHF2, PHF3, PHF8, PHRF1, PI4K2B, PI4KA, PIAS2, PIDD1, PIEZO1, PIGM, PIGN, PIGO, PIK3C2A, PIK3R1, PIKFYVE, PISD, PJA2, PKN3, PLA2G12A, PLAA, PLCB4, PLCG1, PLEKHA1, PLEKHB1, PLEKHG2, PLEKHG3, PLEKHJ1, PLIN2, PLK1, PLRG1, PNISR, PNN, PNPLA6, PNPLA7, PNPT1, POC1B, POGZ, POLG, POLR1D, POLR2B, POLR3K, POMGNT1, PPFIA1, PPFIA4, PPFIBP2, PPIL2, PPIL4, PPIL6, PPIP5K2, PPP1R13B, PPP1R18, PPP1R1A, PPP1R36, PPP1R37, PPP1R3B, PPP1R7, PPP2R2A, PPP2R5C, PPP4R3A, PPP4R3B, PPP6R2, PRDM2, PRELID1, PRELID3A, PRKAA2, PRKAB1, PRKG2, PROM1, PROSER1, PRP4K, PRPF18, PRPF3, PRPF39, PRPF40B, PRPF8, PRPSAP2, PRR14L, PRRC1, PRRC2A, PRRC2B, PRRC2C, PRSS53, PSD3, PSIP1, PSME4, PSPC1, PTCH2, PTPN12, PTPN23, PUM1, PUM2, PURB, PUS3, PUS7L, PVR, PWWP2A, PYCR3, QRICH1, QSOX1, QTRT1, R3HDM1, R3HDM2, RAB11FIP2, RAB11FIP3, RAB1A, RAB1B, RAB26, RAB3D, RAB3GAP1, RAB3GAP2, RAB5A, RABGAP1, RAD17, RAD21, RALGAPB, RALGPS1, RAP1A, RAP1GAP2, RAPGEF6, RAPH1, RASA1, RASSF2, RAVER2, RB1CC1, RBBP8, RBL2, RBM10, RBM12B, RBM26, RBM33, RBM39, RBM4, RBM43, RBM45, RBM4B, RBM5, RBMX, RBPJ, RCC2, RCOR3, RDH13, REEP3, REEP6, RELCH, RERE, RESF1, RETREG3, REV3L, REXO1, RFC1, RFX5, RFX7, RGL2, RGL3, RGMB, RGP1, RHEB, RHOD, RHPN1, RIMKLB, RIN2, RLIM, RNF111, RNF112, RNF121, RNF13, RNF135, RNF19A, RNF20, RNF214, RNF220, RNF43, RNF44, RNF5, RNMT, RNPC3, RNPEPL1, RO60, ROCK1, RPA1, RPAP1, RPAP2, RPE, RPL7, RPP14, RPRD2, RPS6KA3, RPS6KB1, RRBP1, RREB1, RSKR, RSRC2, RSRP1, RTF2, RUBCNL, RUFY2, RUFY3, S100A1, SAFB, SAFB2, SAMSN1, SARDH, SART3, SATB1, SBDS, SBF1, SCAF11, SCAF8, SCFD1, SCYL2, SDHA, SDHAF2, SDHAF4, SDHB, SDHC, SDHD, SEC16A, SEC23A, SEC24B, SEC24C, SEC63, SEL1L, SELENOI, SELENOK, SEMA4D, SENP7, SEPSECS, SERINC3, SERPINF2, SERPINH1, SERTAD1, SERTAD3, SETBP1, SETD1A, SETD1B, SETD2, SETDB1, SETX, SF1, SF3B1, SF3B3, SF3B6, SFPQ, SFSWAP, SH2B1, SH2D6, SH3BP5L, SH3GLB1, SH3RF1, SH3RF2, SHANK2, SHISA2, SHMT1, SHROOM1, SHROOM2, SHROOM4, SIAE, SIGIRR, SIK3, SIKE1, SINHCAF, SIPA1L2, SIRT3, SKIC3, SLC12A8, SLC16A7, SLC19A1, SLC25A1, SLC25A3, SLC25A36, SLC25A37, SLC25A40, SLC25A46, SLC25A6, SLC28A3, SLC30A5, SLC30A7, SLC35A1, SLC35B3, SLC35E1, SLC38A3, SLC39A14, SLC39A9, SLC46A1, SLC4A1AP, SLC52A2, SLC5A6, SLF2, SLK, SLU7, SMAD4, SMAP1, SMARCA5, SMARCC1, SMC3, SMC5, SMC6, SMCHD1, SMDT1, SMG1, SMIM26, SMPD2, SMU1, SNAP23, SNAPC4, SNPH, SNRNP70, SNX1, SNX13, SNX2, SNX6, SNX9, SOCS7, SON, SOS1, SOS2, SOX4, SP1, SP3, SPA17, SPATA12, SPATA13, SPATA2L, SPATA7, SPEN, SPG11, SPICE1, SPRY2, SPTBN1, SPTLC1, SRGAP2, SRPK1, SRRM1, SRRM2, SRRT, SRSF1, SRSF10, SRSF4, SRSF5, SRSF6, SS18, SS18L2, SSBP2, SSBP4, SSR4, SSU72, SSX2IP, ST3GAL1, ST3GAL6, STAG2, STAM, STARD10, STING1, STK17A, STRN3, STX16, STX4, STXBP3, STXBP6, STYX, SUGP2, SUMF1, SUN1, SUN2, SUPT16H, SUPT5H, SUPT7L, SUZ12, SYNCRIP, SYNE2, SYNJ1, TAB2, TAB3, TADA2A, TAF1, TAF10, TAF1D, TAF2, TAF4, TAF9B, TALDO1, TANK, TAOK2, TAPT1, TARBP1, TASOR, TASOR2, TAX1BP1, TBC1D12, TBC1D14, TBC1D15, TBC1D23, TBCD, TBK1, TBL1XR1, TCERG1, TCF12, TCF20, TDG, TEF, TENT2, TERF1, TERF2, TET2, TEX22, TFAM, TFAP4, THAP11, THAP12, THAP2, THAP5, THOC1, THRAP3, THSD4, TIA1, TIAL1, TIMM17A, TINAGL1, TLCD1, TLCD3A, TLE4, TLR3, TLR5, TM7SF3, TMCO6, TMED5, TMED8, TMEM11, TMEM120A, TMEM128, TMEM132A, TMEM138, TMEM14A, TMEM160, TMEM161B, TMEM167A, TMEM238, TMEM248, TMEM25, TMEM260, TMEM33, TMEM87A, TMEM87B, TMEM94, TMEM9B, TMF1, TMX4, TNFSF10, TNIK, TNK2, TNPO1, TNPO2, TOP2B, TOP3A, TOP3B, TOPBP1, TOX, TP53, TP53INP1, TPD52, TPD52L1, TPP1, TPPP, TPPP3, TPR, TRA2B, TRAF3IP2, TRAPPC1, TRAPPC4, TRAPPC5, TRAPPC8, TRIM11, TRIM2, TRIM33, TRIM4, TRIM41, TRIM68, TRIO, TRIP11, TRIP12, TRIT1, TRMT13, TRMT1L, TRPM6, TRPM7, TRRAP, TSC2, TSC22D1, TSPO, TSTD1, TTC14, TTC17, TTC3, TTC31, TTLL3, TUBGCP3, TUBGCP5, TUBGCP6, TWF2, TXN2, TYK2, U2AF2, U2SURP, UBA2, UBA5, UBA6, UBAP2L, UBC, UBE2E2, UBE2F, UBE2S, UBE3A, UBE3C, UBL4A, UBQLN4, UBR1, UBR2, UBR4, UBR5, UBTD2, UBXN2A, UBXN4, UCKL1, UFC1, UFL1, UGGT1, UGT8, USF3, USO1, USP1, USP10, USP11, USP15, USP16, USP19, USP24, USP34, USP40, USP43, USP48, USP6NL, USP7, UTP20, UTP4, UTP6, UTRN, VAMP3, VANGL1, VARS2, VAV3, VBP1, VDAC2, VDAC3, VEZT, VHL, VIRMA, VMA22, VMO1, VPS39, VPS52, WAC, WAPL, WASF2, WASHC1, WASHC5, WASL, WDR26, WDR3, WDR33, WDR43, WDR90, WNK1, WSB1, WWC1, XBP1, XIAP, XPO1, XPO5, XPO7, XPOT, XRN1, XRN2, YIPF1, YIPF6, YLPM1, YTHDC1, YTHDC2, YTHDF3, YY1, YY2, ZBED5, ZBTB1, ZBTB35, ZBTB38, ZBTB40, ZC3H11A, ZC3H4, ZC3H7B, ZCCHC14, ZCCHC8, ZDHHC17, ZEB2, ZFAND2A, ZFC3H1, ZFP36L2, ZFP57, ZFP62, ZFP90, ZFP91, ZFR, ZFX, ZKSCAN8, ZMAT5, ZMIZ2, ZMYM1, ZMYM2, ZMYM3, ZMYM5, ZMYM6, ZMYND8, ZNF106, ZNF12, ZNF146, ZNF207, ZNF23, ZNF24, ZNF280D, ZNF292, ZNF3, ZNF318, ZNF326, ZNF333, ZNF335, ZNF34, ZNF354A, ZNF395, ZNF397, ZNF511, ZNF518A, ZNF565, ZNF605, ZNF606, ZNF608, ZNF609, ZNF614, ZNF618, ZNF623, ZNF638, ZNF655, ZNF664, ZNF692, ZNF706, ZNF74, ZNF740, ZNF770, ZNF774, ZNF839, ZNRF2, ZSCAN25, ZZZ3
